Paper: PMC9241446 (part 7 of 50)
Source: Rummagene, which extracts columns of genes from supplementary tables. Genes are given as human symbols even where the study used another organism, and not in the table's order.

Column: DataSheet_1.xlsx-Supplementary_file_1-Unnamed_15
Caption: R-packages limma (28) and clusterProfiler (29) respectively. The gene set libraries for GSEA ( **Supplementary File 1**)  Gene set library for GSEA  Click here for additional data file
Genes (2034): LDLR, SELENOS, ST3GAL5, RACK1, PER2, ASS1, LYZ, UQCRC2, FER, SPMAP2, SGK3, CYFIP1, EPC1, ITGA11, POLE2, ATG12, ADGRL1, ALDH5A1, ATP6V1B2, MIMS2, HDGFL3, SUPT6H, CCM2, RNF126, GPAT4, ADAM8, DYNLT1, ZFP36, CENPI, KHSRP, PIN1, LIG3, SDC2, NFE2L2, CEP43, BMPR1A, ARAF, KIF4A, ARHGEF6, CRYAB, SLC26A4, PRDM9, LPIN3, BMP2K, IRF3, MEFV, RAB3GAP1, TRPV5, B9D1, KANSL2, DLG3, VPS4B, ZFYVE27, PTPN3, PRKRA, CPEB1, CLASP2, CRYGD, SUPV3L1, LRP6, RFX6, ISL1, REL, ITGB1BP2, H3C15, FGR, TPST1, RASAL1, SLK, ABHD17B, SPIDR, TUBGCP4, PFKL, HCLS1, PIGL, DOK4, FOLR1, NDUFS3, TRMT61B, UQCRC1, BMP8A, ARTN, RHOC, CLEC4M, DSCAML1, ACSS1, ADPRM, ACOX2, ABCG1, PDCD7, HNRNPC, UBC, CALCR, ZIC1, CDK6, NIPBL, TFPI, BST1, IKBKB, PDK2, PPP1R3D, SELENON, NPAS2, KLHL41, FOLR2, TERF2, STX1B, CDK4, MAGEA3, CCDC88C, SCN4B, MAP2, TGFBR3, BLOC1S6, KLF2, CHMP5, WDR83, HIP1R, RPL26, ITK, MDFI, FLT3LG, APOC3, NR1H4, CYP24A1, ASAH1, CPEB4, RAD51B, RBPJ, IL4I1, KIF2C, THPO, GPRC5B, UGDH, CNOT7, LEF1, MAGEF1, BRWD3, SEMA5A, FABP9, NUP58, MYH6, S100A8, BRCA1, TARDBP, GIPC1, ACE2, FGF18, VSTM5, EXT2, MT1E, COPS5, ALG10B, KCNJ3, LAMTOR1, HSPA1A, LBP, TRIM54, DLL1, KCNK4, SLC38A3, EPPK1, GNG2, PCDHB3, P2RX5, ABCC1, VPS29, PIGM, KCNJ18, SLC7A1, PRSS1, GLUL, SMO, FBLL1, GAS6, SIN3A, ACLY, DNM1, G6PC3, OPN1LW, DDX39A, MEOX1, EREG, GATM, UAP1, GART, CRHBP, GSK3B, PLPP3, CRH, ALDH1A2, BCL2A1, HES1, ADRA2A, BLM, ATP2B1, GRHPR, CEP76, DGKE, B4GALT1, VPS11, SOCS4, MAPK10, CPLX1, SEL1L, HLA-B, ITPKB, MAPT, ZEB2, LIPA, INPP5K, TIPRL, NUDT18, CEL, ZP3, FCGR2B, ATM, TGFBR1, IDH3B, ATP1B1, ADCY4, CRABP2, PRKD1, RNF212B, CHAC1, INHA, PTPN9, BMP7, C1QA, DTL, SFRP4, ABCC9, PTPRD, DAGLA, B4GALT6, UGT8, ULK1, BAG5, GAPDHS, KCNE2, OGG1, ZFPM1, PLP1, CDH22, CNOT3, RNF113A, GREM1, CEACAM7, NYAP2, CHMP6, S1PR1, NME1, ST8SIA6, ASF1A, HNRNPF, MEGF8, CTDNEP1, LPAR1, PIK3IP1, WNT5B, MT1B, ABI2, ZNF91, MBOAT1, CNKSR3, PON1, NFKBIA, SLC2A9, ZMPSTE24, RAB35, KCNG2, POU4F2, CCNK, CDK7, BEX2, ETHE1, LLGL1, ALG2, PYCR3, PARK7, RNF40, CYP1B1, IL21, DSG2, VEGFB, MFRP, ASB5, MEX3D, ERH, SLPI, DYNC1LI1, COX6C, OR13C4, RAN, LAT, DOT1L, MTRF1L, TFAP4, AJUBA, MAPK11, PPARGC1B, CTH, WASHC1, PTPRF, RAB5A, PC, XPOT, TECR, INS-IGF2, SOX4, ALOX15B, GLA, TEK, SERPINA1, ATP10D, DLL4, COPZ1, IL4, GOLPH3, CLDN16, MAPK12, ABHD2, NODAL, CSRP3, CANX, MTMR1, ATP1A4, SLC1A5, E4F1, PLIN5, RABL3, SLC25A32, ANO1, SAMTOR, BMP1, SYTL4, CHMP3, MT1H, CHMP4A, PARP14, MGLL, C1QBP, CDK10, RAB1A, APH1B, EPS8L1, ERCC4, CNEP1R1, TRPC4AP, TBC1D8B, NDUFS5, ATF2, LARP6, SLAMF1, TOLLIP, SHQ1, DCBLD2, FSHR, DTX2, SAMD4A, ZFP57, THRAP3, MAU2, ZNF488, MAP1LC3C, CHRM3, UPP1, NR0B1, TAL1, NT5C1B, POU3F3, FBP1, AP3D1, UBB, KCTD21, TBC1D20, CRY2, F10, TMEM102, BCL2, JAK1, ARHGEF5, HTR1B, PREB, PPP3R1, RBL1, NOP2, OPA1, RPS3, COL1A2, GALNT6, GOPC, PPM1A, RAD51, NGEF, LAMTOR2, MAD2L1, CACTIN, EPHB3, PSMC3, PIK3CA, TPP1, CYP1A2, NMU, IL1A, KIT, CXCL12, SPATA18, CATSPER1, PFN2, SLC18A2, CD36, CECR2, PKP2, MIPEP, ATCAY, PHKA1, TNFSF4, C1QC, TYK2, CUL4A, RUNX3, NR4A2, RAPGEF2, RAB7A, DCLRE1C, RACGAP1, ODAD3, CD80, STEAP1, ZNF830, CHD7, CAMKMT, CAPRIN2, CSNK2B, DAB2IP, CXCL8, SCN2A, MAEL, TLR2, AGMO, SLC1A1, UQCR11, OAS1, GTF2H3, HIC1, DMAC2L, UPF3A, SNRPG, HIF1A, GLS, NDEL1, ACOX1, DDX60, TOPBP1, NES, VAMP7, PSMD10, SLC9A9, UGT1A9, CPNE9, CFHR1, TUT1, PF4, KAT5, VIL1, CDK13, AAAS, GABRA4, NDRG4, CDKN1A, MCM8, ELMO2, RHOQ, EEF1A2, NDUFB10, L2HGDH, TADA2A, SSH2, PLEKHM1, ARHGAP35, AKT3, IVL, SLC7A8, NMT1, EPCAM, MED13, NEK11, EZH2, TCL1A, CD6, MMP10, MMRN2, IFI27, ACOT2, HMGA1, GHR, PRKAA2, DCAF1, JAK2, TAFA3, PRKACA, CPEB3, WNT16, HAP1, FXYD5, ALDOA, NOX4, PINK1, GDF10, CXXC1, RIPK1, PTX3, JAK3, APOC1, RAB10, SLC25A1, TRIB2, SBNO2, DMTF1, ANKRD33, XRN1, WNT8A, USP17L2, AHCYL2, MAPK3, MMP12, EID2, RELA, CLSPN, MT-CO3, SYNPO2L, IFNW1, BRMS1L, PABPC1, PPP1R3C, SULT1B1, STMN1, MYCN, PKP4, TRIB1, CD47, TRMT1, CHMP4B, LOX, TCP1, VAMP2, NECTIN2, AKR1C3, DCSTAMP, PHPT1, PKN1, PSME2, PGLS, SLFN14, TMSB4X, MLH3, VPS41, PPIH, STAP1, LRP4, NDUFA13, DCTD, CENPL, RNF207, TRIM35, FADS1, APOE, PEX12, CALM3, MFN2, HRH3, FSD1, RPL11, DDX39B, MAN2C1, CUL4B, FOXO1, DNMT1, FOXP1, HNRNPL, TP63, FGF23, RAB13, LEMD3, NGLY1, GALNT13, PKIG, FXN, KIF2B, HCK, GBP1, TNFSF11, CYP11B1, APRT, AKR1C4, CEACAM1, NOP53, IL1B, HINFP, COPS8, CYC1, REV1, RPL37A, LRP8, MTFR2, AKT2, ECT2, LTF, SP3, PTPN6, SLC9A1, SACK1D, TMEM80, GATAD2B, CNOT2, SCRIB, HEY2, RPS6KA4, RIPK2, TRAPPC6A, LIN28A, TLN2, ASPG, CDC42, EIF2D, OTULIN, CACNG2, EXOSC10, NKX3-2, LSM7, DRD3, APOC2, CREB3L1, HOOK3, APOB, PTPRC, ERO1A, FEZ1, ITGA3, CCP110, DYNC1LI2, ADRA2B, PKIB, IL23A, FOXP3, ABAT, CD14, PLPP1, LAMP1, ATIC, ATG4D, TAF6, TCAP, AP3S1, ARHGAP30, SAXO1, TBX20, GPR26, FLOT1, OLFM2, RYBP, UFD1, PLXNB2, SALL1, PHOSPHO1, AGTR2, B3GNT5, FGF10, CATSPER2, ANGPTL8, CHMP2B, PDCL3, TBC1D26, PPP1R1B, RPL28, MRPS7, CHI3L1, RBX1, LIN28B, QPRT, CPQ, MIS18A, KDR, PYDC2, LAMTOR3, SMCR8, VCAM1, BIRC3, SLTM, CSTF2, RDH11, ACSBG2, ABCA10, EIF3B, MAP3K14, KLHL40, STX18, OR4K15, AXIN1, MUC6, TAOK3, SLC44A4, IFT70A, ADCY3, DSC2, MSH6, THBS1, VN1R1, ERN1, CRK, SNW1, TAS2R60, OS9, MRPS6, ITGB2, FN1, GLI3, MMP9, GOLGB1, HSF1, PRTFDC1, DES, SGK1, PAXIP1, ERP29, MBOAT2, PTPN11, TSPAN7, PGA3, PCBP2, NDST3, DGKD, FFAR2, RNF152, PLSCR4, SLC25A33, PDCL, FBLN5, RAB30, ANKRD17, MAPK15, LCP1, POLR1C, CFTR, TLR3, SOX5, GPD2, CALM1, MTM1, WASF2, ARHGEF7, KARS1, GRM5, CCNT1, PIK3AP1, POLR3G, CASQ1, GPR176, CD28, EPHA2, APP, RTN4RL2, CFAP100, VPS25, TRPV6, LRFN2, CXCL11, AQP3, PAEP, OVCA2, RPUSD1, NHERF1, THNSL2, SETMAR, SIX4, DLG4, DCLRE1B, F2RL3, SGMS1, MYOM2, UBE2S, RGN, CDK5R1, RELN, RHAG, RAD52, JAM3, GHRL, DLD, KIF16B, RIOK2, ORAI3, GPER1, H2BC21, ARPC1B, NEU2, NOTCH4, IL5, PLEKHM2, LTC4S, WT1, PICALM, HSPE1, DRD2, CHORDC1, ANLN, SNRPC, EIF1B, CALB2, SLC45A3, SCN8A, MLXIPL, CDC7, UPB1, PTGDS, RNF185, ATP4A, HRK, ATP5MC3, ANKRD11, MYL11, AKAP13, MRPL12, PFN1, RFWD3, RHOV, NDUFS4, ATG13, AGER, RRAGA, ITIH5, FADD, ASB1, ROR2, CD55, TRIM11, CALM2, ASF1B, RALB, AKT1, KANK4, RAPGEF1, FUT9, CAPZA1, ANP32E, YWHAG, GDF2, EXOSC3, DLG1, PHACTR4, CLDN3, RPL6, ADA, TFAP2A, DIAPH1, HSPA4, DCT, WAC, AP1G1, PUS7, SOCS2, CD2, NRAS, FES, CLASP1, FXYD2, DCANP1, ATG5, SCN5A, VAMP8, IFNK, MT1A, RASA1, XCL2, KAT2A, LRTOMT, SRSF12, ENPP2, BAG3, PAF1, CATSPER3, MAML3, MPPE1, PLA2G4A, SNRNP40, KATNB1, TES, NEK10, TLR4, ASPN, COPE, HAT1, MSH3, CDC16, RHOG, MMACHC, EGR2, AARS2, GSS, PAX3, LHX1, TNFRSF18, EXOSC5, GHSR, PRKCQ, PTGR2, AGXT2, PRKAR2B, PDE3A, NUP62CL, SETD5, ARPIN, PI4KA, SLC66A3, RPL27, RNF8, TBC1D28, ATP1B2, NUP93, BMP5, CILP, MOSPD2, PREPL, ANG, SMAD7, PDCD4, TUBGCP5, APOL3, E2F8, SYNJ1, SIKE1, TBC1D23, ADIPOR1, IMPACT, TCTA, GALNT16, HMBS, AGT, ADCY10, PLCE1, CYLD, LRRC8D, MKRN1, PLSCR1, DGKK, RPTOR, DNAJC7, CCT8, PPM1B, INF2, SLC4A10, CYP11B2, MYB, MYL9, THOC5, NDUFS7, PROS1, MIA2, GRSF1, WFDC12, CYP17A1, HOXA1, OR5AK2, FGF19, ARHGEF10, COMT, SORL1, LMO4, DAB2, RPA3, PRIM2, MT3, PRKG2, MAPKAPK5, CXCL13, HECW2, ATP7A, CD24, ELANE, MOS, CIB2, DDX50, POR, TMSB4Y, SERPINE2, IFT88, SCNN1G, MET, RUVBL2, ZSCAN4, TICAM1, HAS2, CARD16, TRIM13, DDIT3, HRC, LAMTOR4, APLNR, TIMM22, PPIA, B3GNT2, RPSA, ATP6V0D1, TCF7, BTK, PRSS2, RTN4R, PER1, CCDC40, ART4, EMCN, BST2, RAB38, SHANK3, MCTP1, PCDHB6, SLC44A2, COX15, PDX1, OR56A4, SLC26A9, IFNG, LPCAT4, TNNT3, SOX18, CYP1A1, ELF1, FCER1G, CNIH2, SETD2, ARHGEF2, CDC23, MMP15, GRHL3, BCL2L11, MRPS18B, FBXL15, IL12A, AGO2, PIK3R1, TAF1B, SARNP, TUBA4A, KCNJ16, ACSL4, CAPN3, HPSE, SRP54, NFKBIB, LONP1, COL11A1, ADAM9, MAPK8IP2, SMPD1, GALK2, SORD, CRKL, NEUROG3, WLS, BCAP29, ARL13B, HSD17B4, CYP2B6, APOA4, CD244, RAD17, TMEM87A, CSF1, SMDT1, SLC1A4, PTPRR, BIN1, PDLIM5, GSK3A, LRP2, ZNF236, AHI1, RCC2, WASF1, RNF146, CREB3, NPPB, MMP14, CAMK1, PASK, RAF1, RGCC, PES1, SLC51A, GPC1, CCL7, ASIC2, DKK4, MTMR2, FSCN1, ATR, PRKAG2, HRG, EPHB2, OSBP, PLTP, BMP4, MRE11, MAPK14, AKR1B10, RHOB, PLA2G4B, PLXNB1, ANO5, NFKB1, PGAM4, ACAP2, BCKDK, IPO5, APOD, CT45A5, GNL3L, POLR3F, FGFR4, B4GALNT2, SNRPF, TANK, PDE12, EPN2, TFAM, TRIM14, ADGRB3, TLR9, NPPA, ATF6B, QDPR, SOD1, ADCY1, PTK2, GALNT2, BAX, KIF5B, COPS4, PDXK, ALDOB, CHP2, TBC1D25, LMX1B, EPS8, PDZK1, EXOSC9, SLC19A1, KCNMB2, CERS1, NPLOC4, SLC2A6, GTF2A1, APEX2, HYAL1, PPIL4, RUFY3, ACSM4, ADCY5, GTF2H4, PRKN, GPD1, PPP5C, CDH3, ZC2HC1C, AFDN, SYT15, CERT1, ID2, DYNC2I2, MFF, FGFR2, MORF4L1, IL6, SNCA, LGALS9, FUBP3, AGTR1, NUP35, MTPN, DRD1, TRPM7, RAD51C, KCNMB4, F2RL1, DDX11, CD44, AGRN, ITGAV, CHMP4C, PDE6B, SLC26A6, ERCC2, ASB9, ELOC, ADORA2A, ORM2, DMC1, BHLHE22, ACVR1B, HEY1, GPR143, ECHDC2, CHRM5, PRDX2, ZNF335, CLN3, C1QTNF1, PSMC2, PROK2, NPHP1, EZR, PIK3C3, PPIF, LCE2D, TNF, VPS28, PTK6, TENM2, MTHFD2, ADRB2, GPD1L, CBY1, ALDH18A1, BLTP1, CTBP1, PSMC1, RAMP2, GCK, DGKG, PTF1A, RPIA, EXOC6, OR56A5, TNNT2, NUP133, NOD2, CNOT6, RIPOR2, PRKCZ, MTNR1B, C3AR1, ITGB3, IRF7, COL6A1, KAT2B, SELENOT, ALPK3, PCGF1, LCK, ACAT1, SLC25A22, LRIG1, TNNI3, CEMIP, ERLIN1, RNF6, RAMP3, CLK2, BMPR2, MMADHC, SCN4A, MYD88, PPARD, KEAP1, NRP1, TP53, IL2, SAPCD2, SUFU, SLC35B2, HS6ST3, P2RX4, SLC12A2, KDM1B, AIM2, SLC39A13, GPRASP3, NR4A3, SLC16A2, SKI, NCOR1, CDK1, NOTCH1, TSLIG3B, RRAGB, TBL2, GALNTL5, MZB1, NUP98, PGM5, SLC30A1, ORAI1, GTF2A2, SDC3, ULK2, TRAF6, CDH13, SOX9, PNP, CD34, ACOX3, ACVR2A, PDK4, PLXNB3, NFU1, JCAD, PRKD2, TMEM129, SPARC, LRFN3, TIMP3, ABCB4, TIMM21, BGLAP, EIF3E, CDC73, GH1, GSTA1, ALPI, WDR1, APOA1, LSR, UBE2B, DNLZ, TTLL5, MTMR9, NUP54, ACTN2, ANGPTL3, ZYX, STBD1, DCDC2, ATP6V0A2, PTPN5, PSMC5, GUCY2D, KCNH2, HOXA11, TERF2IP, SLC25A37, NELL2, CXCL10, RHOJ, CHMP7, TRAF7, FAS, RLN2, TRMT61A, SCX, PAX8, ALOXE3, NPR2, DMXL2, EEA1, SLC27A1, FKBP1B, NEIL3, CCL19, MICU1, ALOX5, HSPA1B, SLC22A2, C1QTNF3, PI4K2A, CDK16, CCDC88A, DCP1A, MTHFD1, MVD, TNFRSF8, E2F1, RAMP1, BHLHE41, GET4, LDHAL6B, GSAP, VIM, ATP6V1B1, CNOT1, LIF, ASCL1, ERRFI1, AK7, SEMA3F, INTS9, CCDC8, DOCK2, COL9A1, MSTN, IFNE, NCSTN, TBC1D9B, CLSTN3, EIF4A2, POLR3C, POF1B, CCL5, FBLN1, ITPKA, KCNQ1, ERCC6, GH2, ACAD11, TNIK, SFRP5, HAGH, BLZF1, ZFP36L1, DMRT1, FGFR3, HNRNPD, RIOK3, PLAA, ADRA1B, SLC2A7, NF2, TLR6, STX16, GUCA1C, TPR, SULF1, MELTF, HOOK2, ZDHHC2, SERPINE1, ALDH3A1, SPRR2F, FITM1, ATG4B, AGO4, ZC3H12A, GUCY2F, SCN3B, PDE6A, SRSF3, GGA1, ETF1, RARA, TIMELESS, TLR1, FDX1, TNFRSF21, PLA2G2A, CYP27A1, UPP2, LIMS1, CYP39A1, HCN4, PDCD5, PSMD12, DDB2, TCN1, TNFRSF1B, SCO2, UBE2T, FBL, NR1I2, DNM1L, CALML3, PPP1R15A, LHFPL2, CACNB1, NECAP2, WNT1, CHST5, DAG1, IGF2, NCAM2, FOXH1, PML, SUCLA2, RAB17, SPDEF, NDUFAB1, IGSF22, ACER1, WARS2, HAND1, MAPKAPK3, GTF2IRD1, EID1, TCN2, HKDC1, DHRS9, PLCB2, TMEM178A, DUSP8, ACER2, NLRP13, RHNO1, VSTM2L, VDAC1, PIK3CB, HIPK2, TUBGCP6, DRC1, RAD50, MESD, KCNC2, MAD2L2, SMARCA4, NCF1, NOP10, MGST1, TUBA1A, SEMA3B, PDSS1, WRAP53, MBD3L1, CRIPTO, NUP50, PSMC4, GRIN2C, SLC2A5, P2RX3, CNTF, ZMYND10, TFR2, PFKM, MAB21L2, ATF3, FCGR1A, S100A9, GABARAP, RYR1, CTNNB1, GSTA4, TRIP6, EIF4B, MAPK13, USP53, RRAGD, CCNE1, CD2BP2, MSH2, ADAM17, CHST4, BCAN, GAREM1, TRAK1, TNFRSF1A, DKC1, TNFAIP3, GOLGA2, TMEFF2, MRAP, MYADM, TRPV4, CEP83, DDAH2, DOCK1, BAMBI, PPT2, RASGEF1A, RFK, CLTRN, RFNG, CHST14, TIRAP, ZMYND11, PRDX3, MSH4, EDNRB, UNC119, PKD2, AQP4, ATG16L1, RGPD4, PTHLH, PMAIP1, SPOCK3, WNK1, PLA2G5, TERF1, SUCLG1, NHEJ1, PTGER2, DNAJC6, RBCK1, MYO1B, SPN, OAS3, OSTC, ZMIZ1, PPP1R15B, MGARP, CEACAM5, AP2S1, FEZ2, SOX30, PCSK5, CEPT1, NKX2-5, AKAP6, MS4A2, VTI1B, OPN1MW2, PTPA, PSMD11, NOD1, FAP, COX20, NPR1, MTNR1A, CHKA, CBL, SHC3, CPAP, RPS28, CYP19A1, TAOK2, TULP2, CDK5, RGS2, TMEM14A, INTS6, CLK4, COL1A1, COL3A1, PPP1CA, CHRNB1, TRAFD1, LEP, BDP1, TNRC6B, NRDE2, EPHA7, CHST13, ACSF3, FBLIM1, IAPP, CCL4L1, AMFR, CD109, ZG16B, RBM20, CYP4F8, HAMP, RB1, PKP3, IMPDH2, SCGB1A1, PAX2, G3BP2, CCND1, XIAP, FASLG, CARD10, IL6ST, SCN2B, ACOT4, PTGS1, EEF1A1, DAZL, SEMA4G, STX1A, PCP4, GLUD1, LGMN, TLN1, SARS2, PPM1D, CDK12, ALYREF, CORT, IFI16, KLF4, ITPR2, CSPG4, PRPF19, BCL2L1, ZNF639, SCN1B, PAH, NGFR, MXI1, MYH7, SOAT2, CIDEA, FKBP8, VEGFA, CDK15, UBA52, CAMK4, MALL, HGS, SLN, A4GALT, CBLB, NXF2, TRIP12, EDAR, ATP5ME, HYAL3, CPE, CDK2, TBC1D16, PNPLA3, CD40LG, PDE8A, ROCK2, HIKESHI, VIP, KIF20A, B4GAT1, ULK3, LAS1L, ZSWIM4, SPX, AFG3L2, NEIL1, NLRX1, MYL2, MYBL1, MYH11, MYL3, SLMAP, PHKG1, SCG2, LIPE, CDK2AP2, PIK3R3, CALR, ACVR2B, HAL, CD4, ROCK1, HSFX1, CACNB3, EPGN, SHPK, LRCH1, BATF, ESR1, INSM1, ERN2, CTSV, SPRY2, KCNJ2, SRSF6, MAN1B1, AQP1, H4C1, PIGA, SHANK2, CARM1, ANAPC5, CLCN7, CSPG5, TNP1, NHLRC3, GBP2, AKR1C1, LRP1, H3C1, SYT11, SRSF9, CIAPIN1, APOA2, DAND5, SFRP2, CARD14, NEDD4, DNM3, LHFPL6, BECN1, DPH3, PDYN, PLA2G15, CRLF1, APLN, ATP5MC1, IL12B, GDNF, TLR5, GPNMB, DGKB, FAM161A, RIMBP3, EVL, TMEM33, NEUROG1, LETM1, SIK1, DDIT4, BMP6, SOS2, SP1, PTTG2, BLOC1S3, STAM2, DIABLO, AIPL1, RRP7A, NUMA1, CSNK1D, NDUFS1, TENM4, KIF20B, PDE2A, ACAA1, TGFBR2, LSS, AVP, LCMT1, TBXT, MYH9, PLCB1, EIF4G1, TNFSF9, TIPIN, OR2AT4, MOXD1, NLRP10, EPHA1, GNPDA2, PSMD14, SOX11, TAF3, SPRY4, BMP2, KCNK2, FOXE1, KANK1, GPRIN1, SLC26A11, ALPL, CCDC22, OPTN, SUN5, BIRC2, HAVCR2, PLAAT3, BAG6, REEP3, EPOP, ATP6V1E2, VPS35, FAM170B, DYNC2I1, PDCD1LG2, GHITM, IL18, HIGD1B, GRPEL2, CYFIP2, COL5A2, RBMX, MAPK1, MAPKAPK2, GP9, JAML, TRIP13, TRPM4, KRT6A, SLC22A17, DOP1B, ZFYVE19, TAX1BP1, ALDH1A1, BCLAF1, RASA4, UGGT1, AKR1D1, TSR2, HPGDS, NCAPD2, SRSF4, GSTA2, RAB40B, GLUD2, PEF1, GTSE1, AXL, SHTN1, AGO1, DHFR, FTL, RSL1D1, BNIP3, TRIM32, LARP1B, MRPS5, RARB, SMARCB1, UBE2M, TP53BP1, MEX3B, BAAT, ERBB4, MOCS2, RER1, SELP, XDH, PTH2, SLC16A9, CUX1, CAPN10, UGT1A3, TERT, MYOC, IRAK3, TAX1BP3, KITLG, GSTA5, KIF4B, H1-5, PDSS2, TBPL1, GRM6, DLG5, POFUT2, FURIN, BTC, SMOC1, GLRX, ITGB1BP1, APC, MVB12A, KDM6B, IRF2, NLRP14, AIMP1, ARID1A, ERAL1, HLA-DPB1, THEM5, IL31RA, ATAT1, IRF4, EPHA4, HSD11B1, ACO2, CCNG1, TRAK2, UTRN, CUTC, CES1, BCL3, MDM4, SMTNL1, RAC1, KYNU, C4BPA, HRAS, TRIM44, PIGG, MMS19, TRIM16, SRPRA, AGAP6, EEFSEC, CAPZB, AMOTL1, MRPL18, HTR5A, BCL10, GPR161, DGKQ, MCOLN1, CPS1, DYNLL2, SDC1, CCT7, GTF3C4, SPG11, REST, OR7C1, SHH, PRKAA1, APOBEC3A, DPYD, SLC1A2, GTPBP1, ERCC3, RIMBP2, DRD5, NDUFB11, ACOT1, OGT, BAK1, LOC102724971, NUP155, GP1BA, MYBPC1, DISP1, DLC1, CHMP2A, PEX6, DIO2, HECA, PTMS, FETUB, PTRH2, GDF3, MAGOHB, PALM, PPARG, MYC, LATS1, SPARCL1, HEYL, ARHGAP31, RAD51D, ATP5MG, SLA2, HMCN2, RAB33B, CNOT8, ENTPD8, SOS1, SLCO3A1, AMACR, UGT2B7, ADI1, HNRNPU, EPHA3, BLID, MDM2, NF1, XPR1, MADD, PIGT, TUBB2B, GNPTAB, PUM3, SYTL3, PDE3B, SARDH, PLPP6, SIRT1, SLC12A8, DEFB1
